Source: Rummagene, which extracts columns of genes from supplementary tables. Genes are given as human symbols even where the study used another organism, and not in the table's order.

Genes (24): MYLK2, EP300, SLC10A2, SYBU, ADGRD1, USP8, PIK3CA, MYO18B, ADD1, FASN, PPP6R2, OPCML, ITGA9, IRS2, GALNT17, COG3, LRIG1, NEK1, PFKP, PIGL, USP25, ALCAM, VWA5B2, CHODL
Column: ALZ-20-5740.nxml-TABLE_2-NDD

Genes (16): COBL, SORL1, RPL3, CAMK1G, INPP5B, FGD4, FAM47E, MTF2, ERGIC1, ACSL5, FBXL7, CACNA1A, PTPRN2, SV2C, ITGA8, TRANK1
Column: ALZ-20-5740.nxml-TABLE_2-Nominated_loci

Paper: PMC11350004
